Source: Rummagene, which extracts columns of genes from supplementary tables. Genes are given as human symbols even where the study used another organism, and not in the table's order.

Genes (8): ATM BARD1 BRCA1 BRCA2 CHEK2 PALB2 PTEN TP53
Column: 10549_2014_Article_3195.nxml--Gene
Caption: The mutations were distributed among eight genes, with the most in BRCA1 (**2**)  Germline mutations in African American patients with primary breast cancer with young age at diagnosis (Br dx <45), family history of breast cancer younger than age 60 (FH Br <60) or of ovarian cancer (FH Ov), or triple-negative breast cancer (TNBC)BRCA1BRCA2ATMBARD1CHEK2PALB2PTENTP53

Paper: PMC4298662
